Paper: PMC10850796
Gene lists read by software from the paper's tables and supplementary files (Rummagene). Names were converted to human gene symbols, whatever the organism studied; row order is not kept.

Column: MOL2-18-291.nxml-Table_3-Druggable_target
Genes (5): ERCC2, TSC1, ERBB3, PIK3CA, FGFR3
